Paper: PMC8170662
Gene lists read by software from the paper's tables and supplementary files (Rummagene). Names were converted to human gene symbols, whatever the organism studied; row order is not kept.

Column: etm-22-02-10231.nxml--Gene
Caption: AB 2900HT fluorescence ration PCR instrument. The primers for qPCR amplification are listed in **Table I**  Primers for quantitative PCR amplificationATF6PERKGRP78TRAF2CHOPCaspase-12GAPDH
Genes (6): HSPA5, ATF6, GAPDH, DDIT3, TRAF2, EIF2AK3
